Gene lists read by software from the paper's tables and supplementary files (Rummagene). Names were converted to human gene symbols, whatever the organism studied; row order is not kept.

Genes (8): ALK, BRAF, EGFR, ERBB2, KRAS, PIK3CA, RET, ROS1
Column: oncotarget-06-5465-s002.xlsx-Sheet1-Supplemental_Table_3_Relationship_between_driver_mutation_status_and_histologic_pattern
Caption: in tumors with a mucinous pattern. Other mutations were not associated with histologic subtypes (**Supplemental Table 3**)

Genes (10): ALK, BRAF, EGFR, ERBB2, KRAS, NRAS, PIK3CA, RET, ROS1, TP53
Column: oncotarget-06-5465.nxml--Unnamed_0
Caption: The results of the fusion gene and LungCarta analyses are summarized in Figure **2**  Relationship between driver mutation status and histologic subclassification of adenocarcinoma according to predominant typen (%)Wild-typeMutant typeEGFRALKKRASPIK3CATP53ERBB2BRAFROS1RETNRAS

Paper: PMC4467161
